Paper: PMC11044058
Gene lists read by software from the paper's tables and supplementary files (Rummagene). Names were converted to human gene symbols, whatever the organism studied; row order is not kept.

Column: main.nxml-Table_3-Targeted_gene
Genes (9): ADGRF1, DNAJC15, HMGB1, MTDH, NCSTN, PCSK7, STK24, STK25, TLR9
